Source: Rummagene, which extracts columns of genes from supplementary tables. Genes are given as human symbols even where the study used another organism, and not in the table's order.

Genes (23): KIF5A NF2 OTOF TIMM8A FDXR NOTCH3 TWNK TP63 GJB2 PRX CACNA1A AIFM1 TRPV4 ATP1A3 SLC52A3 WFS1 SMAD4 MYO7A CDH2 OPA1 NEFL GREB1L MFN2
Column: 439_2024_Article_2652.nxml-Table_3-Gene; 439_2024_2652_MOESM1_ESM.xlsx-Supplementary_Data_4-Unnamed_3; 439_2024_2652_MOESM1_ESM.xlsx-Supplementary_Data_5-Supplementary_Data_5_Phenotypic_data_of_98_patients_with_confirmed_pathogenic_genes

Genes (175): KLC2 CRLS1 FOXG1 ORC1 SLC25A46 MYH14 NARS2 FGFR2 ACO2 RFC1 CNTNAP1 SOX10 BMP4 SGPL1 THBS2 DNAJC3 TP63 TIMM8A SH3TC2 DHX16 ATXN3 GJB3 TMEM126A EYA1 SLC52A3 TMEM43 TTR KIF1B KCNJ10 FMR1 PIGB KARS1 GJC3 SNAP29 DNMT1 FUCA1 OPA1 MFN2 IARS2 TMEM63A SUCLA2 SALL4 NDUFS4 DIAPH1 POLR3A EDNRB SBF2 DGUOK ERCC8 GSC BDNF NOTCH3 SACS C1QBP CALM1 KIF5A SLC12A2 RPL11 PDK3 CLRN1 TMPRSS3 PTRH2 FDXR ACOX1 PEX6 RMND1 FLNB OTOF TRPV4 KLHL18 NDRG1 NDUFA13 CLRN2 SLC19A2 WFS1 PEX12 NAGA SLC17A8 GJB1 SORD NEFL EGR2 PDSS1 FXN SNX10 PRPS1 MAG SPTLC1 EDN1 NFASC AIFM1 DCHS1 AP1S1 COX20 FANCI PMP22 NDUFC2 SLITRK6 AARS1 HOXA2 CHGA SLC26A4 ROR1 TSPEAR PJVK SPTBN4 GBE1 ATP1A3 ADA2 CACNA1A DNAJC5 PLP1 FOXO3 MFF TWNK HSD17B4 PORCN SLC52A2 KIAA0586 PEX16 TOP3A TSHZ1 ZFYVE26 COX6A1 CABP2 MCM3AP EDNRA FAT4 ADPRS CLPP SF3B4 PHYH INF2 CISD2 MYO7A CDC50B SMAD4 TIMMDC1 CDH2 PCDH9 SURF1 SLC5A7 ADH1C TYMP MANBA CACNA1D DIAPH3 EFTUD2 NDUFA9 POLG RPS26 FOXN3 GREB1L AP3D1 SYT2 MORC2 MPZ COL4A6 RPS28 GALC PRX DMXL2 NF2 PLA2G6 PEX2 RAI1 ABHD12 PEX10 GGT1 GPRASP2 ERCC6 POU3F4 GJB2 XRCC4 TMTC2
Column: 439_2024_2652_MOESM1_ESM.xlsx-Supplementary_Data_1-Supplementary_Data_1_List_of_178_genes

Genes (121): COL4A5 TMIE CLDN14 ALMS1 GJB3 COL9A1 TECTA EYA1 SMPX OPA1 DIAPH1 CDH23 RDX HOXA1 MYO7A SOBP SOX9 ESPN SOX10 COL9A2 MITF PRPS1 TRIOBP TCOF1 GSDME USH1C USH1G MYH9 SLC26A4 NDP CACNA1D PJVK SMAD4 MSRB3 TMPRSS3 SEMA3E KCNQ4 FOXI1 COCH GATA3 HOXA2 DIABLO PDSS1 KCNJ10 MYO15A MYO3A PHEX PDZD7 SNAI2 BSND MYO6 EYA4 SLC19A2 SERAC1 SLC4A11 POU4F3 KCNE1 ACTG1 PRRX1 SIX5 LRP2 LHFPL5 SERPINB6 OTOF SLC17A8 EDN3 COL2A1 FGF3 DIAPH3 FGFR3 CRYM GLI3 PAX3 PCDH15 WHRN IGF1 OTOA LRTOMT MYO1A POU3F4 ESRRB CHD7 GPSM2 GRHL2 TNFRSF11B STRC CEACAM16 PTPRQ SLC26A5 SIX1 GJA1 MYH14 COL4A3 CLRN1 CCDC50 KCNQ1 TJP2 GJB2 USH2A DSPP GJB6 TIMM8A ATP2B2 FGFR2 COL11A1 TMC1 EDNRB COL4A4 PAX2 GIPC3 HGF OTOG WFS1 ADGRV1 TPRN DLX5 FGFR1 MARVELD2 LOXHD1 ILDR1 GRXCR1
Column: 439_2024_2652_MOESM1_ESM.xlsx-Supplementary_Data_2-Unnamed_1

Genes (10): CACNA1A SMAD4 SLC12A2 CDH2 NOTCH3 POLG NF2 FGFR2 TRPV4 MYH14
Column: 439_2024_2652_MOESM1_ESM.xlsx-Supplementary_Data_6-Supplementary_Data_6_Drug-gene_Interactions_of_23_AN_genes_with_pathogenic_or_likely_pathogenic_variants

Genes (34): ACOX1 SYT2 MYH14 SPTBN4 SBF2 INF2 GREB1L RPS26 PEX6 FLNB EGR2 PEX10 POLG SACS NEFL KIF1B TMEM63A PRX EYA1 NF2 SLC12A2 TRPV4 DNAJC5 MYO7A GJB2 FGFR2 NOTCH3 CDH23 SMAD4 SLC52A3 MFN2 TP63 CACNA1A KIF5A
Column: 439_2024_2652_MOESM2_ESM.docx-3-GENE

Genes (11): OTOF AIFM1 DIAPH3 TIMM8A CACNA1D NARS2 SLC17A8 PJVK ROR1 ATP1A3 OPA1
Column: 439_2024_2652_MOESM2_ESM.docx-6-Gene

Paper: PMC11043192
